Paper: PMC10028168
Source: Rummagene, which extracts columns of genes from supplementary tables. Genes are given as human symbols even where the study used another organism, and not in the table's order.

Column: CAM4-12-6348-s001.doc-0-Pyroptosis
Caption: 26 , 27 , 28 , 29 , 30 , 31 , 32 (Table **S1**)  Table S1  Click here for additional data file
Genes (28): BAX, CASP1, CASP5, CHMP2A, CHMP4A, CHMP6, ELANE, GPX4, GSDMA, GSDMB, GSDMC, GZMA, GZMB, HMGB1, IL18, IL1B, IL6, IRF1, NLRC4, NLRP3, NLRP6, NOD1, NOD2, PJVK, PLCG1, SCAF11, TIRAP, TP63
